Paper: PMC11788427 (part 2 of 3)
Gene lists read by software from the paper's tables and supplementary files (Rummagene). Names were converted to human gene symbols, whatever the organism studied; row order is not kept.

Column: 41467_2025_56543_MOESM5_ESM.xlsx-rpbp_ncORFs_Panc-gene_id
Genes (1878): PRXL2B, PPP1R26, SLC22A23, ADGRA1, VASP, TTBK2, CFAP65, ATF7IP, FRK, BTBD7, DYNLL1, EIF1B, EMC8, DENND4A, RGP1, ST8SIA3, APBB2, HERC4, DHRS3, PDE3A, PIP5K1B, LRP3, WDPCP, SLIT3, PSEN2, BLTP3A, SLC66A2, IBTK, TMSB10, ZNF280B, TBC1D22B, ADISSP, AHNAK, CSNK1D, NTN1, PCDH9, CPLX2, SLC39A5, ZFP41, DHCR7, USH2A, CC2D2A, BRD3, WHAMM, GLT8D2, GPBP1, HBS1L, LEKR1, WASF2, IL6R, COL2A1, RSPRY1, KBTBD11, RGS7, ST8SIA4, XPO1, PPP3CB, GREB1, KIF1A, ELOC, ZFP69, DMPK, LGALS2, HDAC2, YME1L1, UPF2, TMEM144, UBE4A, CHCHD7, RPL6, POGLUT2, MGRN1, PLXNB2, METTL6, GPR153, HS3ST5, PTPN1, ZNF687, PEAK1, MRS2, TRIM28, CEP70, SLIT2, HSF1, DNAJC10, ARMCX5, EDEM2, MARK2, ARHGAP33, ATG3, ETV6, GDF1, CLCN4, ZNF445, AMBRA1, PRPF38A, B3GALT1, CLASP1, ASB13, ZC3H12B, USP47, APBA2, TECPR1, RNF13, SLC9A8, SH3RF2, ITGB8, ATP10D, SAMD5, GNPAT, TMEM248, MCOLN3, ABL1, PSME2, GVQW3, ZCCHC18, RAB23, EIF4E3, PABIR2, C1QL1, EXOC5, ELF2, SPAG5, NECTIN1, PRKX, SERTAD2, AKT2, ELMO1, ATXN1, CKB, PCM1, CCDC85C, PTHLH, ZBTB17, NETO1, FLRT2, CDH10, BACE1, DNAJC2, NANOG, RBM19, ZNF718, FZD1, MAPKAP1, TFIP11, ZNF81, IL6ST, NUMB, UBE3C, CD2BP2, NEURL1, FZD10, INPP5A, SLC16A14, ZFYVE9, SETD1B, TCTN2, KNOP1, MBLAC1, ANAPC10, DAB1, SLC29A4, MORN4, INTS3, RABEP1, CNOT6, TNFRSF21, WDR5B, MZF1, ADAM9, PIGN, KIAA1671, ZC3H6, SLC25A53, FBXL14, DNAJB12, ZDHHC2, CDKL2, SERINC3, MFNG, STARD7, CORO2B, TET1, SPOCK2, MICU1, ZNF260, GCC1, KBTBD2, DYM, NALF1, IGSF1, RPL34, SESN3, FAF1, ABHD13, ZNF843, PPP2R5A, NF1, MTRES1, ZNRF3, NRARP, SCG2, ZFYVE26, PSMG3, TIGD2, BRD3OS, ZFAND6, CLIP1, ZDHHC5, PDPR, WWP1, AP2M1, GPRIN2, CELF4, UBL4A, RBCK1, IKZF5, FGD6, PHYKPL, TMF1, TRAF7, NUP50, FBXO44, TUG1, SELENOP, YIPF4, FRMD6, FAM222A, AMIGO2, SENP6, LRATD2, SCAF4, FIBIN, RASSF8, STX10, ADAT1, ZBTB16, SLC35E3, NHLRC2, ZNF140, HIGD1A, PCNX4, RPP25L, TTC9, HEXD, ELK4, DGLUCY, KLHDC8B, ARL4C, KMT2D, ALKBH2, ZNF496, MAPKBP1, ADCY9, PIGM, BTG1, HNRNPF, MMUT, HMGN4, RBIS, EPC2, PLEKHA3, NBN, DNASE1, BCS1L, TRIR, FAM167A, GTF2H1, GAL3ST1, PIP5K1A, SCD5, MAF1, LARP4B, KANSL3, ESCO1, SLC27A4, AKAP19, NDUFC1, SEMA6D, NLRP1, SLC35A5, MYO10, FGFR4, ARMCX3, CALD1, XKR6, DSE, FOXO4, NUTF2, PKN3, LRRC42, SIPA1L3, C18orf54, TRMT10A, DLG5, CPN1, ARLN, THRAP3, ZNF10, SLC5A6, KCTD16, PLPP7, GNG4, RPLP0, ZNF611, SNRNP40, KIF1B, LRRC8A, SETD5, RNF11, STK11, XRCC3, MBNL1, ANTXR2, MATCAP1, ATP5MK, ANKRD65, ANAPC1, SF1, BCL9L, LOC122526780, HDAC5, YIF1A, WWC3, PAK4, RASA1, CDKAL1, MARCHF8, STYX, HMGA2, CLDN7, CCSER2, SIRT2, CCDC88A, PBRM1, FAT1, LIG3, BPTF, SLAIN1, CHST12, PROX1, CHD1, CDH8, CPSF2, EPN2, NR1D1, PTP4A1, SPDL1, MEF2D, ACSF3, HOMER1, KRT10, CCDC126, TMEM184C, UBE3B, PNISR, JCAD, PNMA1, DENND2C, NSD3, AGPAT4, KCNJ2, PKIB, CBX3, LHFPL2, EPN1, PALM, MRPL11, SLC25A44, WNK1, ADGRA3, DEXI, IGSF3, CDKN2B, SOCS2, AHDC1, CAB39L, CNOT7, KCTD13, POLR2L, ZDHHC1, ZNF548, STRAP, INIP, MINDY1, GDAP2, RANGAP1, DCTN5, SH3BP5L, ANAPC11, KLC2, FAM171A1, DMXL2, DBF4B, OTUD4, KDM5C, IRF3, TP53I13, KLHL8, WDR13, IQCB1, C17orf100, PHF6, MOSPD3, PTPN14, SRPK2, TMEM170A, NETO2, LOC127814297, CTSA, C8orf48, ARMC1, TGFB1I1, CDH12, SLITRK1, PARM1, SEMA4D, CERKL, SLITRK2, PAIP1, ERLIN1, BAZ1B, ZNF569, ANG, ZFYVE1, GPBAR1, ZBTB39, MED1, RNF167, NR6A1, NF2, BET1, BRD2, ARAP1, CD24, UNC119B, RNF130, SLC38A9, RAP2B, WASF1, MEIS1, SACS, PGBD1, CLCN5, ZNF507, WIPI2, ZNF17, ATRX, PGAP6, TYW1, PRPSAP2, GPR37, WRAP53, ANKRD13C, GPR173, CCDC167, PLD3, ARHGEF11, GNAI1, WWC1, POLR2J, ZNFX1, CHST2, FBXO9, MRTFB, YPEL5, EPN3, SLC35B4, RAB3IP, NDUFV1, ECHDC1, TMEM165, CACNA2D1, TSC22D1, SOCS4, PRKD3, TMT1A, TLE3, DARS2, CREB3L1, FREM1, RIOK1, KCTD15, FBXL19, DDX23, PCNX2, INTS7, RAP2A, EFNB1, HMGN5, PPP1R18, MTMR14, PAK3, NIPBL, FBXL7, ST20-MTHFS, SYNE2, KCNK5, ABCF2, CDC42BPA, ANKEF1, DHRS12, PAPPA2, MMRN1, CCNJ, LTAP1, PKD2, FIS1, RBM47, SPICE1, PTPRA, MRPS12, MRPL20, PLAGL2, OPN3, FOXN2, ZNF584, ARMC10, MED7, IPO7, SLC30A5, RNF14, BCKDK, GPBP1L1, LOXL1, SMAD6, EOGT, METTL16, IRX2, MARCHF9, PIP4K2B, CLPTM1L, BBS9, CHSY1, FBN2, PRDX1, UBIAD1, SEM1, PHF20L1, AKIP1, ARMH4, TSC22D2, PRCC, SMC2, RNF40, SMAD1, CNOT4, LRIG1, TBC1D24, PPP4R3B, RALYL, SPRED2, NCALD, ANGEL2, FAM234A, PRSS23, CASKIN2, LOC112694756, WAC, LSM1, ARHGEF12, PPP1R9A, IL4I1, OPRK1, INPPL1, DENND5A, TENM4, ZSCAN32, MARVELD2, CENPL, TMEM169, MAML1, PCDHB10, ZNF528, KDM4A, MYORG, MTA2, RHOH, BAZ2B, TRRAP, SLC25A39, MGAT5B, CASTOR2, DDX46, SRGAP3, ZFAND1, PREPL, EXTL3, LMBRD2, ZSCAN5A, TMEM51, DUSP14, NCOA1, WRNIP1, REV3L, BRWD3, CEP104, SLC38A10, CBLN1, IFT22, PSMA1, PARD3, PRR7, TLK1, RALY, TMEM98, ATOSB, MED13, TTLL7, MARK3, CCDC82, SNX13, HERPUD2, XBP1, NRSN2, SLC9D1, SF3B3, ARMCX2, CNOT3, SMURF2, ULK1, SLC43A2, CLN6, RPL8, GOLIM4, ZNF513, XPOT, ZNF614, RANGRF, RRAGB, MED24, BDP1, RESF1, GOLPH3, AGGF1, GPRIN3, NCK2, SPRTN, NXPE3, ANGPT2, ANP32E, SPNS2, SYT10, CPLANE2, SLC39A6, SMARCA2, MOB3B, SPMIP4, MPHOSPH10, BMP7, TMEM126A, PTEN, MARCHF4, CTNND2, CSRNP3, CBX5, XKR4, FOXM1, PHF3, TM7SF2, PHGDH, PLXNC1, ECSIT, ZNF391, NR2F6, ZMIZ1, ATAD5, CDK17, FAM107B, PIGW, ATP5F1E, HS3ST3A1, ATP2B4, GTF3A, SLC25A26, TYW2, ING5, TTI2, MFHAS1, DCAF13, STK4, BICD1, PRMT2IP, MRPS21, CAND1, TAPBP, UGDH, PYURF, C17orf107, CNGA3, COA4, COL4A2, C5orf24, MORF4L2, POM121, ATG4D, ONECUT1, ZNF304, CACNA1A, DIDO1, MLLT3, SMCR8, CNTROB, BECN1, PSPC1, TM4SF4, USP35, CDH6, SMARCA4, RPTOR, BMF, C21orf58, DNASE1L1, PPP6R2, STN1, SSTR2, C17orf67, LARGE1, ANKRD50, MID1, FBXW7, HIPK3, ZNF319, HSPBP1, SSBP4, ABL2, IFT81, EBAG9, KCNMB4, ZNF461, HAPSTR1, PAM, MANEA, ZBTB14, SMIM10L1, TMEM259, LPAR6, SGTA, LAMTOR3, RARA, CYB5A, SIX5, KDM2A, UBL3, KIAA0319L, GPR63, RPS6KA6, RNF144A, PRR14, COPB1, DUSP16, LPAR2, SCMH1, CSDE1, ATOSA, UNC13B, SLC45A3, CIPC, PRDM12, TMTC3, FASTKD1, CPEB4, KAT6A, SHTN1, SBF1, MRPL13, UBQLN1, ZKSCAN4, H1-0, POMGNT2, LIMD1, ACSL3, PPP2R5E, PUS1, ADAM19, TMEM200A, FLYWCH1, FJX1, MTMR2, ZZZ3, TMEM129, PI4KB, GRIK3, MAPK4, SC5D, THUMPD3, GABRP, SLC38A7, ZNF668, FAM120AOS, WRN, CUL3, RAB17, ASTE1, ORMDL1, ADGRL1, HPS4, DCAF16, PGBD2, FASTKD2, ADAMTS9, DR1, ZNF227, KAT6B, CENPN, SLC2A3, KLF13, LZTS3, ATP11C, ZNF655, EXT1, GTF2A2, RDH10, ATF2, IFI27L1, GMCL1, SOS1, BCL9, ZNF426, UBE2D3, RUVBL1, GGPS1, TRNT1, SYMPK, OTUD7B, MAML3, VPS54, YIPF1, BPGM, CDC42BPB, ZFYVE19, MGAT5, CDC42EP1, LYSMD3, TCF3, DGCR2, ITCH, CADPS, TFB2M, PTGIS, STIM1, SLC7A1, RAF1, FZD5, SLC16A9, JMY, CEP78, ARAF, TPMT, SEC24A, CEP350, CSGALNACT1, LRFN3, PC, UNC79, RBBP8, IFRD1, CWC15, POLR3H, BMPR1A, GSK3B, KATNB1, PLAG1, AASDH, RNF157, EVL, PCGF3, AKAP1, TMEM134, GPATCH2, ISCA1, NARF, SIX4, MAP3K21, GNB1, CLEC16A, PRDM5, C14orf93, RNF144B, TMUB1, EFCAB14, CDC27, SCN3A, LRRTM1, APLP2, SS18L1, NHP2, UCP2, SAC3D1, CCDC186, HIPK1, MYO19, CD63, PLXNB1, ZNF335, RAB29, AUP1, NAA60, CCDC71, MSANTD3, RBM3, ZBTB21, KDM5D, ZNF266, RHOBTB1, INAFM2, GPER1, SLC35A4, AKAP11, C6orf47, GOSR1, KRABD2, CCNI, CYLD, LRRFIP2, NBDY, CTPS1, MGAT4A, ESYT1, TMPRSS6, UBA52, CMSS1, MAPKAPK5, TRAPPC8, PPM1B, SLC4A8, PKIA, SLC12A6, BASP1, POLG2, MSMO1, LGR4, MRPS24, C10orf95, NUDT9, FAM124B, RPGR, PAX4, KIF3B, SLC23A2, GLT8D1, ZDHHC9, MFAP3, WARS1, GDPGP1, ECT2, SKP2, RHBDD3, DCAF5, LRRN1, C4orf50, TSPAN14, ROMO1, GHDC, ALKBH5, SLCO2B1, SLC7A8, PPP1R15A, PKDCC, SNX17, KAT14, ADRA2A, NEK7, PCED1A, ZNF22, NSUN7, SLC30A1, CTBP2, SMIM15, FEM1A, RBM7, SRF, ZMYM6, CHST9, MAP7D1, PALS1, HIVEP3, ZNF45, EBF3, PROSER1, PHF21A, FURIN, RNH1, TRIAP1, GTF2F1, DYNLL2, IGF2, PALS2, CCDC157, TMEM63A, RAB25, MDM2, ZC2HC1C, MAF, ZNF414, SCRIB, PABIR1, DSC2, RTN4RL1, CEP135, RHNO1, ZDHHC21, KIF9, GAREM1, SPATA2, IPO8, PCNX3, FZD3, TMEM132A, ZBED4, RFC1, ARSJ, UBR5, FYCO1, PRKAG2, CDIP1, EVA1B, KDR, SYT14, ZNF792, AGPAT1, ETV3, BPNT2, RHOB, STAT1, ATP5PF, PITPNM1, PTP4A2, SERTAD1, HEXIM1, MEX3D, ATG13, SH3KBP1, WBP11, WNK3, SNX19, FOCAD, ONECUT2, DZIP1, TIMM10B, BIVM-ERCC5, CWC27, PLCE1, EXTL1, BZW1, CTNNA1, GALNT18, PLEKHO1, USP40, FAM131A, RNF26, ZNF28, ENTPD7, TIMMDC1, SNN, CLDN3, TASOR2, ZDHHC14, GCNT1, VPS39, BABAM1, SUPT5H, AP1G1, POT1, TST, RND2, CNTN1, KLHL29, MBNL2, DHX9, MYO5C, PIK3R1, SSBP3, GEMIN6, PTPN4, METRNL, FIGNL2, NDST1, SLC3A2, FOXJ1, SVIL, MLLT1, FZD9, ZNF597, TZMP1, PIH1D1, TSC22D4, ZNF599, TSC1, GTF3C6, POLR2D, SRSF5, TMEM138, S100PBP, GPR119, THSD7A, ZNF544, HENMT1, CCDC198, TTC27, RNFT2, FEM1C, ASF1A, SLC41A1, FER, DGKA, CAPN15, DESI2, GATAD2A, WASF3, TRIM8, AFF4, SETD1A, EIF4G1, RAD23B, TSHZ1, FGD1, AKAP9, GTF3C4, ZNF148, ZBTB38, DOLK, HOXA1, PCLO, PKIG, YTHDF2, NHSL1, DDC, CCNG2, FAM120A, EOLA2, SEPTIN11, ASB7, USP21, P2RY1, EML6, POLR2I, PHETA1, PCIF1, NBPF9, NSD2, IRS1, SLC39A1, SLITRK5, KSR2, ATAD1, NME7, ETV1, DEPP1, ST6GALNAC4, CFLAR, AZIN1, RNF168, PIERCE2, SVIP, TIMM13, PPP2R3C, OSBPL11, PURA, FOXRED2, ELK3, LMTK2, WDR82, TRIL, UHRF2, RGS17, PPIP5K1, GCK, FAM135A, BMPR2, CNEP1R1, FBXO46, ATP5MJ, RGS12, TMEM97, CREB3L2, ADH5, C19orf53, UBE2J2, ZBTB45, ETNK2, ZBED3, RASL10B, USF1, DENR, NBPF20, RXRB, TMEM125, TUBG2, ABCC5, RNF111, KDM5A, ZFP2, FAM111A, ZNF664, NCOA3, SGMS1, SPSB4, GPAT4, ZNF707, POMGNT1, KLHL36, SEC16A, CDO1, HS3ST3B1, CYFIP2, MDFI, SCARA3, NFATC3, ACTR2, FYN, ARHGEF7, PTPN21, NDOR1, LARS1, KCNH7, SLC41A2, ZNF518B, MTIF2, MPZ, MON1B, TMEM87A, PLAAT5, RBM38, DNAJC13, RNF41, HEATR1, PANX1, LARS2, ST8SIA5, MIOS, SYT16, COL3A1, PGAP4, CUL2, ERGIC2, STON2, XPO6, HPN, FAM13B, FRAS1, CRADD, TET3, CSNK1A1, MFN2, CAMSAP2, NBPF11, CGGBP1, CTTN, RABEPK, ZDHHC16, BCAR3, CYB561A3, EIF4G3, BRINP2, FKTN, CDH18, TUBD1, KBTBD6, SLC35E2B, ARHGEF17, NKX6-1, ARHGEF19, WDR12, CNOT1, NAGA, FGFR1OP2, TIGD1, SERP1, LRRC74B, RC3H1, CUL1, RHOU, USP38, UBE3A, MEX3C, PSD4, LRRN3, CCP110, HMGXB4, ZNF770, NIPAL3, RCOR1, NRCAM, DHX16, ZNF518A, MINDY2, MFN1, SIM1, SPTLC3, SMG7, GREB1L, CRYBA2, SGSM2, ABI2, MTF1, MOAP1, NPY1R, DEPDC1, DCAF11, NBPF1, TNPO3, RIF1, CLIP2, MKNK1, CREBBP, GATA6, ASAP1, ZC3H11A, BRK1, ZSCAN29, SLC20A1, LRRC4, ZNF184, RFX5, SPEF1, TENT4A, GDPD5, PSPH, NKAPD1, FTSJ1, MET, UBN1, ANAPC16, TBC1D9, NUCB2, SSTR3, NLGN4X, EMD, TLE1, RIC8A, CTDSP2, SLC4A2, MRPL18, WNK2, CDC42BPG, DENND4C, NAA35, CCDC92, SREBF2, ZFHX3, CFAP20DC, DIS3, CDK4, DNAJC14, EPHB6, METTL9, GPATCH4, REM2, DCC, CCNB1IP1, IKBIP, H3C6, ZNF287, FNDC3A, MID1IP1, TSPAN13, DVL1, ATP11B, DCLRE1A, PCSK7, AFF2, TMEM94, ZBED5, LNX1, MDK, MGAT3, FAM227A, ADCYAP1, TMEM127, ORMDL3, MED16, NAP1L1, OVOL2, ZFAND4, IGF1R, GPR160, TGFB2, SCAP, FAM217B, TMEM68, CBLN4, CDR2L, PPP4R2, SPCS1, TRAPPC2, METTL22, MORC2, M6PR, BAG6, DHX38, SAV1, TAX1BP1, MEGF6, PLEKHJ1, TOM1L2, EXO1, ZNF470, PLEKHA6, CDS1, TIMM9, GULP1, MRPL37, TIMM8B, MADD, EXO5, LSR, MAN1A2, C19orf25, MIB1, MLEC, PLEKHG6, BCL2L2, MBTPS1, SEMA6A, ODC1, DLL1, COMMD5, SLMAP, EP300, BMP2, DGCR8, ELOVL6, FAM174A, AMOTL1, METTL4, LSM14A, NFYB, SHH, ABCB9, INPP5E, GNAQ, TNFRSF19, TTYH3, ZNF189, DCAKD, USP8, ZC3H7B, KCND1, EMC6, RAD23A, UQCC6, LRFN1, FAAP24, DTNA, CPT1C, TOR1AIP1, TMEM9, DPH1, DENND4B, FAM220A, ZNF608, GPT2, UBE2E3, HNRNPK, LYRM1, CDIPT, ILF3, NALF2, LRBA, NRAS, ZDHHC7, NKIRAS2, SLC75A1, SHPRH, SLC7A14, TRAM1L1, INTU, EFR3A, SORBS2, PNRC1, NPDC1, NACA, RIMBP2, KIF3C, IDS, YPEL3, ZNF90, DACH1, ACP6, SHISA2, CDH26, TRIM41, GANC, MYO9A, BUD31, BICDL1, WDR37, PDCD10, PHF1, XPR1, GRK4, WDCP, CMIP, GBA2, BAD, SMPD4, MINK1, ZBTB35, SNX33, NLGN4Y, TOR1AIP2, RALB, TSN, CCDC142, CAMK2N1, SLC45A4, CRYZ, CANT1, DHX32, FUT4, NOL4, BLTP1, HUWE1, C11orf71, ANKRD11, TYW5, CRACR2A, ZNF524, CAPN1, LATS2, PCDH18, MAP9, FBXO11, NCBP2AS2, PIP4K2A, UBALD1, GNAZ, TEX2, ZNF526, NFYC, TAF2, PPP2R3A, POGK, SOX12, EEIG1, PRR12, DIS3L2, MRPL53, PIGB, FEM1B, FAM13A, NKAIN1, MOK, MSL1, GHR, TMEM59, MTSS2, TTLL4, ZFAND2A, WDFY3, PDGFA, RYK, CHST15, TRMT2B, ARID1B, FGFR3, PPP1R15B, TCEANC2, DCAF6, PLEKHM3, ARHGAP42, ADAMTS5, SPRING1, DMTN, CFDP1, HELZ, SLC10A7, TMEM196, ATAD2B, ISG20L2, SDCBP, LRATD1, CHN2, REST, TRIM26, CEP170, BDH1, ZDHHC6, TMEM131, ZNF462, ERCC1, B3GALT4, ADD1, MAGI1, ELL2, CSTF3, GPD2, ASB8, ZNF592, TRIM69, ETF1, HDGF, BEX2, BCLAF1, PPP1R14C, FZD6, ATP6V1C1, PTPN13, H3-3B, ACAA1, VAC14, LYPD1, FARP1, SOX4, COQ4, RNF24, TSSC4, MAD1L1, PLXNA2, MAN1A1, POLR3E, METTL25B, GPSM3, ZNF778, ANKH, CLIP3, BTAF1, LIPG, ADAMTSL1, IRF2BPL, DUSP18, AMZ2, ACVR2B, AAR2, TOMM40L, LRIG3, ZNF429, RPP14, ADAM10, B3GNT2, PCDH10, ANKRA2, RPL26, PRLR, TMEM250, RCC1L, MRNIP, ARMC9, XIAP, ZER1, UBE2L6, ZNRF1, DNAJC4, LANCL2, CLDN12, PLPPR2, ATP2A3, PPCS, TP53I3, TLNRD1, CXXC4, EXTL2, SV2B, ARID1A, LDHA, MCM8, NCOR1, IFT27, NUDC, AIP, ULK2, MEGF9, IGDCC3, KIRREL3, TMEM168, NFE2, TBL1X, RNF150, EFNB2, SYS1, ZNF501, POLL, CYB5D1, LRRC4C, CTXN1, ABCA5, PRPF39, NDUFB4, SCLT1, GNL3L, TMEM185B, PAQR5, NOL8, C1orf198, TUSC2, UROS, ATXN7L3B, SLC38A1, KIDINS220, RB1CC1, CCDC92B, SUCLA2, NSMF, KIF1C, MGAT2, NR2F1, ST3GAL1, UGP2, ZNF432, ZNF180, ADAM23, CEP290, ZNF146, SLC8B1, ELF1, SPHK2, CCNY, GRIK2, AZI2, ERRFI1, MBTD1, BCL2L1, GNAO1, CASK, DNAJC22, C1RL, TMEM116, MAST4, UBN2, ZBTB40, ERGIC1, STAG1, BEX3, CACFD1, INSYN1, MEST, SLC25A40, IVNS1ABP, ADGRL3, SLC37A3, RRS1, NCAPH2, ZCCHC14, RAB35, KIF26B, IWS1, C6orf62, ARL3, RAB11FIP3, ASCC3, CHIC2, CNIH2, CELSR3, MBD1, RELL2, DSEL, LRRC14, RAB9A, IFNGR2, B3GNT5, LZIC, MARCHF3, INSR, USP30, SAR1A, ZDHHC4, YPEL1, RPL31, YEATS4, MAP2K3, TNRC6C, KIF5B, GAK, RGS14, SKIL, SULF2, TXN2, PTK2B, DBP, ABHD14A-ACY1, PITX1, ROCK1, BAHCC1, MMADHC, PIK3C2B, DOT1L, LRRC8B, LPAR1, TFE3, FOXP1, ERLN, FBXL5, TULP4, USP18, ISX, PPP4R3A, BAK1, ARFGEF1, ZNF557, TFCP2, AGO3, LRP6, S100A6, CILK1, CENPO, PRRC2B, CASP3, MEIS2, CWC22, VASH1, ZNF594, GPX2, RREB1, PLPPR1, BIRC2, PRDM4, RABGGTA, SMG5, MEGF8, CCKAR, TMEM184B, PTTG1IP, KIF21A, HMBOX1, ZNF142, IGBP1, SIPA1L1, SPOPL, GABRB2, NACC1, HS3ST1, TMEM203, CCDC90B, RPS19BP1, PELO, HCFC1, CREB3L4, ZNF605, CSNK1G3, FOXO3, FOXP2, ERG28, RIIAD1, REC8, C8orf44-SGK3, ST3GAL2, DROSHA, CBX6, MTF2, ARHGAP39, ATXN1L, TNFRSF1A, OST4, RALGAPB, AMIGO3, DRAM2, HDHD3, RGL1, KCNB2, B4GALT3, TRERF1, KIAA0040, JAKMIP2, USP34, PIK3R4, PNRC2, SHMT2, ZNRF2, LINGO1, GOLGA7, ST6GALNAC3, UBP1, TAF7, MFSD6, DMTF1, ZNF621, FBXO42, TRIP11, SLCO5A1, USP6NL, ZMPSTE24, RALBP1, ZNF780A, SLX4, MTMR3, ZKSCAN2, GET1

Column: 41467_2025_56543_MOESM5_ESM.xlsx-rpbp_ncORFs_Panc-gene_name
Genes (1879): ZNFX1, CUL1, RNFT2, NR2F6, CLDN3, PROSER1, HMGN5, KMT2D, ASTE1, METTL6, FOXP1, MZF1, BDH1, LNX1, NLRP1, EXO5, FAM135A, ITGB8, MAPKAP1, GNAZ, SGSM2, CCP110, IBTK, CDH6, ZNF304, ZBTB39, BCL2L1, PGBD2, KATNB1, FGFR4, CCDC88A, LPAR2, SLC29A4, AMIGO3, YIPF1, ATXN7L3B, SVIP, LZTS3, NFYC, SHPRH, MARCHF8, ESYT1, TMEM51, RUVBL1, GALNT18, THUMPD3, CLN6, DZIP1, TMEM98, KLC2, POGLUT2, SRGAP3, PIP4K2A, GET1, PLEKHM3, ZNF90, PTPN13, TBC1D9, USH2A, INPP5E, MARK3, S100PBP, SACS, UBE3A, NHLRC2, NDUFC1, PRXL2B, PRR12, ANAPC10, SENP6, NACC1, SETD1B, ASF1A, FAM174A, ISX, PAIP1, LRIG1, CLPTM1L, EPHB6, PLAAT5, TMEM184B, HS3ST3A1, ZFAND2A, TMEM129, TFB2M, RABGGTA, NUDT9, ZKSCAN4, PRDX1, PTK2B, TYW1, FOXN2, CTBP2, CERKL, VASP, PIGM, LIG3, RGS12, ATAD1, RNF41, PPP2R3C, TUSC2, ZNF592, ARMH4, GTF3C4, ZBED4, SLC66A2, PABIR2, PAX4, FAM111A, RFC1, SOS1, SNX13, TRAPPC2, MFSD6, ANKRD50, IGSF3, PRPF38A, RPS6KA6, ZDHHC9, FAM124B, HELZ, PITX1, DOT1L, MFN2, SEC16A, ADGRL1, CREBBP, DESI2, TFCP2, RXRB, SVIL, FBXL7, GBA2, GPBP1L1, PKIB, PGBD1, SLC38A10, CAB39L, FASTKD2, SLC37A3, ZNF266, COPB1, NECTIN1, SCG2, LIPG, MFN1, MDFI, TBL1X, DLL1, FAM220A, KIRREL3, ORMDL1, PGAP4, EFCAB14, TMEM127, FAM234A, TMEM116, IL6R, KDM2A, SEPTIN11, GPR63, GVQW3, C8orf44-SGK3, SESN3, GAK, MAD1L1, ZNF507, SLX4, CXXC4, FIGNL2, METTL4, HDGF, RAP2A, CHSY1, PTPN21, ERLIN1, NRAS, ARL3, PIK3R1, SLC16A14, TNFRSF1A, LRFN3, ZBED3, FBXO46, ZSCAN32, ARHGEF17, GREB1, HIPK1, PRRC2B, CALD1, CREB3L1, FYCO1, CSNK1G3, ELOC, ZNF260, PTPRA, SLC10A7, ZDHHC14, DTNA, ARHGEF12, NAA60, SEM1, MMADHC, TMEM196, CCDC142, STX10, ZFYVE1, TMEM259, BECN1, CEP78, PCGF3, ATOSB, WDR82, NKAPD1, ZBTB45, IRF2BPL, MAP2K3, UBN2, BMP2, FZD5, CDH12, FRAS1, APLP2, ATP5MK, C11orf71, LYRM1, GTF3C6, MRPL11, MFAP3, KIAA0319L, NBPF11, SEMA6A, CHD1, BCLAF1, KLHL8, BIRC2, ZZZ3, NXPE3, COL2A1, CD63, LRRC14, FLYWCH1, ZDHHC6, PHETA1, CYB5A, MAST4, SPCS1, MLLT3, CDC42BPA, APBB2, CCKAR, GPRIN3, ANGPT2, PPP4R3B, ZER1, SLC20A1, CCDC167, SHTN1, ARHGEF19, TMEM200A, MPHOSPH10, SLC25A53, NSMF, DHCR7, PCDH10, PPP4R2, APBA2, RND2, GPBP1, GLT8D1, CPLX2, UBE2L6, MYO5C, BABAM1, MOB3B, SCAF4, EEIG1, YPEL3, PRR7, SUPT5H, TZMP1, FBXL19, CHIC2, ZNF22, SEMA6D, CMIP, CWC15, PPP1R15B, NR1D1, ACP6, ANKH, RCC1L, H3-3B, TNPO3, PCIF1, CD2BP2, MEX3C, TTC27, ASB8, ZDHHC2, PRLR, KCTD16, RNF167, IFI27L1, SCMH1, PNISR, CHCHD7, PPP6R2, DARS2, PLXNB1, EMD, DEPDC1, SH3RF2, ZNF287, SLC5A6, C17orf107, PDPR, VAC14, WHAMM, DNAJC4, RGP1, PAM, AP1G1, SF1, KLF13, CYB5D1, CDK4, CYFIP2, TRAPPC8, RAB29, DHX9, AKIP1, NUTF2, ZNF445, ZFYVE26, NF1, SYT10, BCKDK, SLC4A8, SLC7A14, PALS2, SULF2, CDH10, SERP1, ZNF513, MIB1, ENTPD7, EBAG9, HAPSTR1, UBIAD1, MEF2D, CIPC, ATAD5, ZC2HC1C, NPDC1, KDM5A, RBM19, TBC1D24, FAM167A, ZNF81, HUWE1, MED16, GOLGA7, NETO1, SCARA3, LRBA, PKD2, TRMT10A, RNF11, ARMCX5-GPRASP2, CASKIN2, TMTC3, HERPUD2, PIP4K2B, CBLN4, BAHCC1, ADAMTS5, NFATC3, MAPKBP1, PPP1R9A, INTS3, MTIF2, ZFP69, THRAP3, MRPL18, ZBED5, KCNMB4, FNDC3A, ZFP2, GABRP, HMGA2, SPRING1, ILF3, ULK1, RHBDD3, RBM47, B3GALT4, PSMA1, MRPS12, RHOU, PITPNM1, FGD1, KIF3C, DENND2C, NRARP, SIPA1L1, SMG7, SLC35E3, ZBTB40, WDPCP, TMEM248, PLEKHO1, SNX33, RPL8, OTUD4, SLC27A4, CELSR3, CDH18, TMEM184C, BBS9, SLC12A6, C19orf53, ZNF429, TMEM9, MBNL2, RNF13, PPP2R5A, PARD3, RRS1, YPEL1, PHF21A, SPMIP4, TMSB10, BIVM-ERCC5, USP34, UBE3B, ZNF608, ZNRF3, USP30, TIMM9, IFNGR2, SLC22A23, SERINC3, TEX2, MMUT, MAP3K21, CDIP1, ETF1, ADRA2A, PTGIS, GPR160, POLR3H, NLGN4X, EVL, LRRFIP2, EIF1B, ST3GAL2, FAF1, FAM171A1, RNF26, XIAP, WRN, TMEM94, STIM1, CUL3, SLC35B4, SPSB4, PKN3, DSE, INPPL1, SLC9D1, ALKBH2, H1-0, ATF7IP, LRRC74B, ZNF544, SLC43A2, REC8, UNC13B, ZNF687, CHST9, RGS17, DEXI, ACSF3, SLC16A9, SLC38A1, TSPAN14, RBM3, LOXL1, TRIM41, XPO1, DUSP18, DR1, MOAP1, DMTF1, EFR3A, CCDC186, SMG5, ZBTB16, ZNRF1, MTF1, ZNF548, UGP2, ARMCX2, CACNA2D1, ERG28, SCN3A, ATP2B4, CSRNP3, KIF1C, MFNG, WDR37, TMEM59, USP6NL, TAF7, OPRK1, MED13, RNF157, GDPD5, TSN, ACSL3, PRDM4, EPN1, CMSS1, DENND4B, ST6GALNAC4, FBXW7, SSTR2, DGCR8, ZNF17, ZNF227, PCSK7, ZNF611, TIMM8B, CSDE1, LMBRD2, EOLA2, AKAP9, PTTG1IP, HOXA1, GPR119, SYT16, GPR173, PRSS23, SLC8B1, SSTR3, PPIP5K1, UBL4A, TTLL4, RIOK1, ZKSCAN2, DUSP14, CCDC92, KLHL36, CNTN1, CNGA3, RABEP1, RIMBP2, SLC35A4, LSR, SRSF5, FKTN, FIBIN, LRP3, SSBP4, PLXNB2, ZNF668, CLDN12, CENPN, SPHK2, GAREM1, MINDY2, BRINP2, SAMD5, NHP2, PSPH, BICD1, RPL31, MAML3, ELOVL6, C1RL, PRDM5, FYN, FTSJ1, SLC30A1, TRAM1L1, LINGO1, WASF2, SMAD1, LANCL2, ABL1, PURA, VPS54, ADCYAP1, MGRN1, EFNB2, SRF, C1QL1, MICU1, TRIM26, KIF1B, POLR2D, PPP3CB, BRD2, TSPAN13, ZDHHC21, IFT27, ANKRD65, AGO3, ZNF180, DCAF6, NANOG, FAM120A, BRWD3, CRADD, TNFRSF19, UGDH, DDX23, PDE3A, XPOT, HERC4, TSC1, NCOA1, PPP2R3A, DHX16, PHF20L1, UPF2, ANTXR2, KAT6A, ANAPC16, MTMR2, PRKD3, AGGF1, CC2D2A, INSR, ZNF594, ZCCHC14, PKDCC, POMGNT1, STAG1, KIF21A, UBE2J2, ARID1B, RALBP1, ACVR2B, KDM5C, CLASP1, SORBS2, EDEM2, CDKAL1, ZNF28, XBP1, MRPL37, PANX1, DNASE1, RRAGB, SNRNP40, MT-ND4L, WRNIP1, CENPO, SAC3D1, SLC35A5, GNG4, SLC23A2, NUDC, ETV6, ZNF524, ZNF470, MLEC, SETD5, CPSF2, GABRB2, PNRC1, KCNJ2, SIM1, ZNF605, PKIG, ZNF770, SMIM15, RNF24, FOXO4, PLEKHG6, HS3ST5, CAPN15, DACH1, SHMT2, STYX, NALF2, KIAA1671, FAAP24, CDKL2, CCDC82, DBP, DENND4A, TRIP11, STK4, ZMIZ1, HNRNPK, RPL34, RAD23A, FBXO42, CTXN1, DCAF13, ADISSP, HS3ST3B1, ZNF501, XPR1, ONECUT2, GNL3L, BAG6, TFE3, FURIN, DRAM2, GCC1, HBS1L, CNTROB, RC3H1, ZNF462, MRPS21, FIS1, IFT22, IL6ST, WNK3, SELENOP, BMF, NF2, ARHGEF11, C1orf198, DGCR2, SLC3A2, NBPF1, PTHLH, PHF1, SERTAD1, SOCS2, BMPR1A, EXOC5, ATF2, ATP11C, DDX46, KRABD2, OST4, TMEM125, SMURF2, ECT2, CNEP1R1, IPO7, ZDHHC5, SLCO5A1, POLR2J, CCDC71, ZBTB14, ODC1, ZBTB21, FOXM1, ABI2, RALYL, VASH1, PIGB, C6orf62, COL4A2, ZMYM6, GOSR1, RAB25, TMEM165, UBQLN1, PCED1A, SLC39A5, MEIS1, ATAD2B, ZNF621, SPDL1, HOMER1, SCLT1, TUBG2, H3C6, MTF2, ARHGAP39, DSC2, ZNF414, RGL1, PPP1R14C, GDPGP1, C17orf100, UROS, RAF1, MBTPS1, ANGEL2, NFE2, SMPD4, ARAP1, EMC6, ERGIC1, GMCL1, ZNF778, WDCP, PLD3, NDST1, ARHGEF7, RALB, ATP10D, CDKN2B, PYURF, MON1B, CNOT4, SLMAP, AZI2, TLE1, AGPAT4, NR2F1, MEIS2, GCK, IGF2, ZMPSTE24, TSHZ1, CCNB1IP1, PABIR1, FBN2, RFX5, ING5, ZNF528, ZDHHC1, DEPP1, MTMR14, KCNB2, POM121, LHFPL2, TENM4, LSM1, MLLT1, PLEKHA3, MBNL1, ZNF280B, SIX5, FUT4, ELK4, MARVELD2, ZNF843, CLIP3, LTAP1, ABCB9, TM4SF4, DROSHA, ZSCAN29, TGFB1I1, TMPRSS6, RNH1, BCL9, ERCC1, ZNF599, HMBOX1, DIDO1, C18orf54, C5orf24, PRMT2IP, TENT4A, XRCC3, PRDM12, SAV1, MTSS2, KANSL3, GPBAR1, IDS, ZDHHC16, SLC9A8, ATRX, KNOP1, TOR1AIP1, IGF1R, ANAPC11, HIVEP3, TOM1L2, ZNF319, USP38, RANGAP1, CYLD, TSSC4, CWC27, NDOR1, INIP, ATG13, FREM1, C21orf58, BRK1, ANKRD11, POT1, ORMDL3, UHRF2, ADGRA3, ZNF597, ATP5F1E, ELF2, EXTL1, MBTD1, ADGRA1, RAB3IP, UQCC6, POMGNT2, AMOTL1, DENND4C, TMEM144, POGK, PCNX3, SCRIB, EXTL3, ZNRF2, MPZ, TLK1, ABHD14A-ACY1, CELF4, KAT6B, PAK3, FJX1, LPAR1, FEM1B, MRPL53, TM7SF2, INSYN1, PPP1R26, COMMD5, FGFR1OP2, CEP170, SPAG5, CSNK1A1, USP35, CCDC85C, NARF, SMCR8, RAP2B, DDC, SPOPL, ADAM9, ERRFI1, AHNAK, SPNS2, NKIRAS2, NACA, BRD3, GPR153, LYPD1, POLG2, S100A6, ZFYVE9, RNF144A, ZBTB35, TRRAP, GPAT4, CLIP1, TET3, FAM13B, CCDC198, KCNK5, CTSA, CASK, TTBK2, GNAQ, ARMC9, EVA1B, ZFAND6, UBP1, DUSP16, EBF3, LRATD2, CRYZ, REV3L, TMEM126A, PLXNC1, SLC45A3, SPRTN, SLC25A40, TLNRD1, CFLAR, TMEM168, USP47, POLR2L, CEP104, TP53I13, MKNK1, CAMSAP2, RNF130, COA4, LRRC8B, NSD3, PIH1D1, SEMA4D, USF1, GREB1L, ADAM19, MID1, MED1, FEM1A, USP8, MRPS24, KBTBD6, ARHGAP33, ZNF718, CFAP20DC, B3GNT5, ZDHHC7, PCDH9, DNAJC2, GANC, GTF2F1, MORC2, LRRN3, LIMD1, MSL1, CEP350, RTN4RL1, CEP70, ELF1, ELL2, SDCBP, IPO8, USP18, SIX4, NSD2, SNX19, ASB7, B3GNT2, GNAO1, CNOT3, PRKX, MAN1A2, TYW5, NCBP2AS2, LYSMD3, RNF150, ZFHX3, RHOH, TIMM13, ZNF142, ZC3H12B, TTI2, TSC22D4, RNF144B, DSEL, GDAP2, TRIAP1, TTYH3, NTN1, NBPF20, ERGIC2, DGLUCY, C10orf95, CD24, PIGN, HPN, MAPKAPK5, REST, YME1L1, FZD1, KDR, BICDL1, ZNF655, BZW1, LGR4, CREB3L4, CAND1, MINK1, RESF1, HIGD1A, ZFAND1, NAGA, FOXO3, DGKA, CKB, PREPL, PRCC, MGAT4A, LDHA, WARS1, GEMIN6, ISCA1, PNMA1, DLG5, NEK7, SETD1A, ZCCHC18, ANP32E, ST3GAL1, MTMR3, BTBD7, RBCK1, ECHDC1, SPRED2, EP300, GPSM3, TMEM250, KIF1A, RAB11FIP3, PROX1, GRIK2, ABCC5, GATA6, PLPPR2, DNAJB12, KCTD15, CCDC157, ARMC1, CLIP2, BTAF1, SPEF1, AKAP11, CHST2, MTA2, MGAT5, DNASE1L1, ASB13, HSPBP1, SLC38A7, PLAGL2, TOR1AIP2, GPRIN2, PAK4, IRF3, ARSJ, ANKRD13C, IRX2, CILK1, NIPAL3, PTPN1, WRAP53, SYNE2, PIP5K1A, MED24, AIP, SLC38A9, CDH26, KCNH7, GHDC, PCNX4, CORO2B, SLC7A8, ZNF707, JAKMIP2, ATP11B, EIF4G3, TMEM138, ABL2, ZNF584, PTEN, FOXJ1, SCD5, CCNG2, PCLO, RREB1, GGPS1, PPCS, YEATS4, GDF1, MGAT5B, MEGF9, WDR13, NHSL1, BMPR2, KAT14, DIS3L2, REM2, POLR2I, CTNND2, FAM227A, AFF2, DHRS3, ABCF2, SLC25A44, ZNF557, CAPN1, AKAP19, METTL16, PSPC1, INTU, NSUN7, ESCO1, HENMT1, NALF1, FAT1, KIF9, LARS1, KDM4A, RIC8A, NKX6-1, C14orf93, CLDN7, PRPF39, SOCS4, HEXD, ADAMTSL1, IGBP1, HEXIM1, PLCE1, LZIC, CCDC90B, FZD6, ONECUT1, XKR6, PELO, PCDH18, ANG, NCK2, CDR2L, ETV3, ISG20L2, DCAF5, FER, NUMB, ZNF614, SLC25A26, HDAC2, SAR1A, CSTF3, RHOB, IL4I1, GHR, NCOA3, SPOCK2, NUP50, TRIM8, TRIR, CWC22, WAC, KDM5D, FAM107B, FAM131A, PSME2, MRPL13, LATS2, MARK2, KIDINS220, MED7, SLC35E2B, ETNK2, ADAT1, COL3A1, NRCAM, TP53I3, MMRN1, RPS19BP1, RBM38, LRRC4C, ZNF780A, ARAF, SLIT2, CCDC92B, DCAF16, AASDH, TAPBP, CNOT1, ZFAND4, IQCB1, EXT1, EPN3, ARL4C, PIP5K1B, STAT1, FBXL5, STON2, MAML1, PEAK1, TMUB1, CTNNA1, KLHDC8B, FZD10, PPP1R15A, TIMM10B, MEX3D, PAPPA2, LRRC42, CNOT6, NOL8, RPL6, FOCAD, ZC3H11A, MCOLN3, GPATCH4, FRMD6, CCDC126, YIF1A, XPO6, USP21, BAK1, ADAMTS9, RELL2, CDC42BPB, GPATCH2, RNF168, PRKAG2, PSMG3, MADD, GNB1, TSC22D2, SLC41A1, SLC7A1, STN1, MRPL20, KIF26B, MARCHF3, EMC8, RSPRY1, SLC41A2, BPGM, RBBP8, NDUFV1, RASSF8, INPP5A, TMT1A, JMY, VPS39, SREBF2, LPAR6, MT-ND1, YTHDF2, ADH5, CHST12, CSGALNACT1, MATCAP1, WDR5B, TRAF7, ARMCX3, KIAA0040, SCAP, MCM8, ZNF391, CDK17, RARA, ZC3H6, ROCK1, PI4KB, NCALD, UBE2E3, CREB3L2, KLHL29, MAN1A1, ANAPC1, CCNY, GSK3B, HS3ST1, GNAI1, DYNLL1, TAX1BP1, KIF5B, ZDHHC4, ZC3H7B, TAF2, ZBTB17, DCLRE1A, PHF3, TCTN2, BCL9L, WWP1, PPP2R5E, MGAT3, BCS1L, C19orf25, MGAT2, UBN1, TMF1, CADPS, GPER1, CDS1, MDM2, FARP1, METTL9, BASP1, ATXN1, ZNF189, ZNF432, CYB561A3, CACNA1A, BTG1, CBX3, NDUFB4, TMEM169, EXO1, MOSPD3, DPH1, SKP2, GAL3ST1, PIK3R4, ATP2A3, PRR14, ALKBH5, EXTL2, FAM217B, YIPF4, ATP5MJ, SIPA1L3, SH3BP5L, ATP6V1C1, HEATR1, DYM, AMBRA1, CPN1, ABCA5, CACFD1, ANKEF1, ROMO1, LARS2, PRPSAP2, RHOBTB1, ADGRL3, BUD31, LRRN1, KBTBD2, BLTP1, STRAP, LSM14A, AMIGO2, SMARCA2, SLCO2B1, ZNF146, SOX12, WNK2, RAD23B, FBXL14, CEP290, WDR12, WIPI2, FAM222A, HPS4, CDC27, TST, CHST15, DMPK, ADAM23, TTLL7, SC5D, COQ4, BCL2L2, MEGF8, MOK, MSANTD3, SGMS1, PTP4A1, SGTA, AUP1, FRK, MYO9A, DBF4B, GPX2, BMP7, CBLN1, DMXL2, GULP1, C4orf50, STARD7, RABEPK, NRSN2, LGALS2, TOMM40L, LEKR1, DOLK, TRMT2B, SLITRK2, AHDC1, GNPAT, SF3B3, ULK2, MSMO1, XKR4, BEX2, ZNF569, CSNK1D, RNF14, POLL, AZIN1, GRIK3, OPN3, WASF3, RHNO1, GPR37, ATXN1L, TXN2, RPP14, SLITRK1, SNN, SPTLC3, CANT1, THSD7A, CAMK2N1, SMIM10L1, MRTFB, KCND1, SIRT2, NKAIN1, ZNF335, AKAP1, CNIH2, RNF40, M6PR, DMTN, PTP4A2, RPLP0, RGS14, SYS1, SLC39A1, SLITRK5, LRFN1, CGGBP1, CFAP65, SLC2A3, MAF1, MBD1, SLC45A4, GTF2A2, EIF4G1, TMEM134, PHYKPL, CENPL, GOLPH3, ZNF10, ADAM10, NCOR1, BDP1, TMEM97, MORF4L2, TRIM69, MARCHF4, RPTOR, CLEC16A, KIF3B, LRP6, HDAC5, NBN, TMEM68, SH3KBP1, ZNF140, CDIPT, MAP7D1, NIPBL, ANKRA2, PDCD10, SPICE1, PBRM1, CDC42BPG, ST8SIA4, DCAKD, RASL10B, TRERF1, CCSER2, ARFGEF1, OVOL2, TUG1, CDO1, PNRC2, B3GALT1, RAB17, SV2B, BACE1, MT-ND5, ZNF518A, CASP3, CTPS1, RALGAPB, TPMT, PAQR5, IFT81, WWC1, SYT14, MAP9, AGPAT1, TULP4, RPGR, CLCN4, RBIS, WNK1, PDGFA, RBM7, CHN2, DHX32, OSBPL11, TUBD1, IGDCC3, SS18L1, IWS1, MET, RANGRF, ZNF426, BAZ2B, UBE4A, TCEANC2, NCAPH2, FOXRED2, ASCC3, DHRS12, GPT2, METRNL, FLRT2, UBR5, CDH8, DIS3, SMAD6, BEX3, RASA1, CASTOR2, ERLN, TRNT1, NAP1L1, NBPF9, FBXO11, PCM1, METTL25B, AKT2, PCNX2, BRD3OS, NEURL1, TLE3, PCDHB10, WWC3, GTF2H1, ZNF45, TMEM203, TGFB2, ATP5PF, CBX5, TMEM63A, FGD6, RDH10, TIGD2, PGAP6, HDHD3, PSEN2, ELMO1, PIERCE2, IKBIP, UBL3, TSC22D1, GPD2, BAD, GOLIM4, ST8SIA5, DNAJC14, ZNF148, MEGF6, EML6, ETV1, INTS7, MTRES1, HSF1, SLC30A5, CFDP1, TMEM131, ARLN, USP40, ARMCX5, FAM120AOS, FASTKD1, ECSIT, ATOSA, IRS1, PLPP7, BPNT2, PLPPR1, RYK, PPP1R18, FOXP2, ACTR2, MYO19, CPLANE2, ZNF518B, MIOS, METTL22, CNOT7, ELK3, SERTAD2, HMGN4, CRYBA2, ASAP1, GATAD2A, UBA52, FAM13A, MEST, SPATA2, NOL4, UNC79, TRIL, NR6A1, MBLAC1, RIIAD1, TMEM170A, TET1, SLAIN1, GTF3A, PPM1B, LMTK2, PALS1, C6orf47, TBC1D22B, PHGDH, HMGXB4, ARHGAP42, HNRNPF, MANEA, PLEKHJ1, DHX38, SHISA2, SYMPK, ST6GALNAC3, DNAJC13, MAF, AMZ2, PIK3C2B, TNRC6C, EPN2, PLEKHA6, C17orf67, FGFR3, IKZF5, RB1CC1, ADCY9, SLC39A6, YPEL5, TMEM87A, PSD4, TTC9, ZFP41, KSR2, RPL26, SRPK2, ACAA1, EIF4E3, BPTF, CPEB4, BCAR3, CTDSP2, LARGE1, DCC, KCTD13, LARP4B, IGSF1, MID1IP1, DCAF11, MYO10, ATG3, ZNF526, JCAD, TECPR1, MYORG, ZNF792, ZNF664, RAB23, TMEM185B, CCNJ, C8orf48, ZNF184, ZNF496, SNX17, FBXO44, BET1, PTPN4, PALM, CCNI, PLAG1, CRACR2A, IVNS1ABP, AFF4, ABHD13, RNF111, PARM1, MORN4, ZFYVE19, PIGW, PTPN14, WBP11, ARMC10, PUS1, AP2M1, ZSCAN5A, SUCLA2, TIGD1, TMEM132A, TCF3, UBALD1, GLT8D2, P2RY1, RAB35, STK11, MRS2, NUCB2, WDFY3, DVL1, LRRC4, NME7, TYW2, RCOR1, CBX6, TRIM28, MARCHF9, RALY, SBF1, ADD1, OTUD7B, WASF1, TIMMDC1, LAMTOR3, LRIG3, PC, ITCH, NBDY, ST20-MTHFS, SEC24A, SLC75A1, CPT1C, UBE2D3, DYNLL2, ATG4D, EFNB1, SLC4A2, BLTP3A, PPP4R3A, NAA35, DCTN5, FBXO9, UBE3C, AAR2, FZD9, ZNF461, ARID1A, SLC25A39, NFYB, MDK, DAB1, SMARCA4, MAPK4, CLCN5, KBTBD11, MINDY1, GCNT1, RGS7, NPY1R, FZD3, LRATD1, SKIL, MRNIP, RAB9A, IFRD1, BAZ1B, RPP25L, DNAJC10, MFHAS1, EPC2, NLGN4Y, POLR3E, CEP135, UCP2, SSBP3, INAFM2, LRRTM1, SOX4, RIF1, DENR, TNFRSF21, ST8SIA3, UNC119B, GRK4, DNAJC22, PHF6, DENND5A, NETO2, TASOR2, MAGI1, KRT10, SLIT3, PKIA, CUL2, CDC42EP1, LRRC8A, EOGT, HIPK3, ZBTB38, SMC2, FEM1C, TFIP11, SHH, PLXNA2, CTTN, HCFC1, B4GALT3
